Paper: PMC4039116
Gene lists read by software from the paper's tables and supplementary files (Rummagene). Names were converted to human gene symbols, whatever the organism studied; row order is not kept.

Column: oncotarget-05-1987-s001.xlsx-S2-Supplementary_Table_2_Details_of_the_primer_sequences_used_for_qRT-PCR_validation_of_modulated_proteins
Caption: followed by Uniprot human database search revealed changes in a number of proteins (Supplementary **Table 1**)
Genes (15): BUB1, BUB1B, BUB3, CALM1, GAPDH, H4C1, HTT, LMNA, MTHFD1, MYO1B, PSAP, RO60, RPS13, TOMM22, VDAC1

Column: oncotarget-05-1987.nxml--Target_Gene
Caption: Our next step was to explore the identified downstream targets of SIRT**1**  Real-Time qRT-PCR validationT0VDAC1TROVE2PSAPMYO1BCALM1TOMM22MTHFD1HTTLMNAHIST1H4ARPS13MOCOSBUB3
Genes (13): BUB3, CALM1, H4C1, HTT, LMNA, MOCOS, MTHFD1, MYO1B, PSAP, RO60, RPS13, TOMM22, VDAC1
